Paper: PMC7395415
Gene lists read by software from the paper's tables and supplementary files (Rummagene). Names were converted to human gene symbols, whatever the organism studied; row order is not kept.

Column: 40662_2020_202_MOESM2_ESM.xlsx-Sheet1-Unnamed_1
Caption: putative target genes of miR-184, were then selected for GO enrichment analysis (Supplementary Table **S2**)  Additional file 2 Supplementary Table S2. GO enrichment analysis of 104 differentially downregulated genes, which are also putative target genes of miR-184
Genes (102): LIFR, C5orf15, PLBD2, SLC25A22, HIF1AN, AARS1, TGFBRAP1, KIF3A, HPSE, FSCN1, INTS1, DAG1, MYL9, VAMP3, CRTC3, FBXO28, BCL9L, PLAGL2, PRKCSH, RRP1B, SAMHD1, PATZ1, ENC1, SLC7A5, SELENON, SLC15A2, PNO1, NSMCE1, POMT2, MAVS, DVL3, FBXW11, PLEKHA1, SF1, TBC1D20, TIMM22, LIPG, PRAG1, H2BC14, NR4A2, PRRC2B, INPP4A, SLC30A7, SIDT2, HUWE1, ORAI1, PXMP4, RAB1B, PLXNA2, GRHL2, H2BC11, RHOBTB2, CLDN7, AGRN, GSK3A, CNNM2, ZMIZ1, LASP1, CDC25A, ATXN2L, ATP11A, TPP1, AKT2, SLC6A9, NCOR2, NAT10, EPM2AIP1, TOMM40, SEC16A, PIEZO1, ZBTB41, CARM1, FBXL18, NFIC, SMAD5, ACO2, PPP6R1, PLPP3, SH3GL1, DNASE1L1, ADD1, TLCD3A, MYADM, SOD2, UBR7, CES2, TNFAIP2, UBE3B, KIF3B, S100A16, ID1, AK2, BST2, CD55, AMOTL2, MGRN1, TNPO2, ARHGDIA, INPPL1, PML, POM121C, DESI2

Column: 40662_2020_202_MOESM3_ESM.xlsx-Sheet1-Supplementary_Table_S3_A_list_of_93_GO_terms_of_interest
Caption: cell proliferation, migration, ionic transport as well as the Wnt signaling pathway (Supplementary Table **S3**)  Additional file 3 Supplementary Table S3. A list of 93 GO terms of interest
Genes (55): SIDT2, SF1, PLXNA2, PATZ1, PIEZO1, CDC25A, GRHL2, TNPO2, ARHGDIA, HUWE1, FSCN1, CD55, AKT2, ADD1, MAVS, ORAI1, PLEKHA1, PLPP3, SLC30A7, NR4A2, LIPG, BST2, HIF1AN, LASP1, TNFAIP2, PML, AGRN, SOD2, AMOTL2, CRTC3, NFIC, ZMIZ1, DAG1, BCL9L, SLC15A2, CNNM2, DVL3, INTS1, TPP1, SMAD5, SELENON, GSK3A, INPPL1, TOMM40, SLC7A5, KIF3A, LIFR, FBXW11, ATP11A, ID1, CARM1, NCOR2, PLAGL2, HPSE, MYADM
